Source: Rummagene, which extracts columns of genes from supplementary tables. Genes are given as human symbols even where the study used another organism, and not in the table's order.

Genes (1838): SERPINI1, ADAMDEC1, DAGLA, LMO7, ENOX1, CCNB1, SHCBP1, IRX5, DLG5, HNRNPA3, ACSL4, NR1D2, AP1AR, ARHGAP21, GNL3, CYP2S1, ETNK1, SPATS2, RBPMS2, LRRN3, CELF6, RAP1GAP, CSF1, CSGALNACT1, ARAP2, CD36, RAPGEF4, SLC6A14, IQGAP3, HMGA1, MPI, PLAAT3, SORL1, VWA7, KNTC1, RAB25, FOXA2, ATP10A, CD63, PRR36, PDIA3, RNF144B, NXPE4, GSN, RYR2, GPRIN2, BPIFB2, CPD, PYCR1, PPP1R10, TMEM208, EPHA2, FPGS, RGS7BP, WNT3A, TNFSF18, DPYD, MIDN, HMMR, GRIP1, SMOC1, ACCS, TM4SF18, PLEKHA4, LIMD1, KLHL38, DPYSL2, CACNB3, MELTF, SLC7A10, NOL8, SLC7A5, E2F3, RESF1, AADAC, FBXL19, PNRC1, ELP2, MMP13, PPIB, ATP13A3, VILL, MDGA1, ULK2, PRG4, KLRD1, IPO4, PPP1R3B, CPE, HSD17B13, PRXL2A, ZNF564, MEAF6, TBL2, RAB39A, PRKCSH, FOXP3, PRSS22, PPIF, CIT, MLF1, EPB41, RHBDL2, DCC, PIMREG, TLE6, TMEM117, TMEM97, GPRC5A, REEP6, ANO10, KCTD3, QKI, LGI3, ELOVL1, CLIC2, KCNC1, AREG, KIF2C, MAPK8IP1, CDH6, ADH4, TLCD4, TUT4, CTNNAL1, STEAP3, LPCAT3, RASSF6, ZFHX2, CFI, ABTB2, ABHD11, CCR5, SHROOM2, MLLT10, CDH1, MCM10, CD24, PPARG, LYPLAL1, CD1D, CCRL2, MBOAT7, C17orf58, SYNE2, AKTIP, NAIP, NACC1, NT5E, SPAG9, MARF1, CCR3, TRIP13, ST8SIA5, HEY1, MAP2K3, SLC2A10, CRB3, CCNDBP1, TTC7A, SLC11A2, SDF2L1, DGAT2, AMPD2, OLFML1, TRIM65, TF, MARVELD3, CTNNB1, PAPSS2, AHDC1, ATP5F1A, SPTLC3, CD44, NHERF1, NAMPT, SLC25A28, DCSTAMP, CCN1, FRRS1, PIGR, ADRB2, SLC6A4, MICAL2, TICRR, SLC22A4, SFXN1, C1orf162, STAG1, LARGE2, ZEB1, C7, APOL3, CCDC190, HYOU1, ACAT2, SPP1, LIFR, GLS, TOP1, GPX4, RASL12, BOLA3, PLPP3, BRD10, CDIP1, FUT8, ADGRF5, MMP19, MC1R, UBE2T, NUAK1, CLU, EPHB2, CLASP2, TMEM144, PTK7, SEC14L3, TADA1, MELK, PAFAH2, TSPAN3, TSPAN6, LRRC8D, AFF2, ALDH2, FARSA, SEMA6A, MYRF, LMO2, ACP7, TRAP1, HPGD, WDR19, TFCP2L1, TKFC, PACSIN2, EIF3A, RBM47, RASGRP1, EPDR1, CBLC, DLGAP5, CHRNB1, RASSF7, SP5, COL13A1, TMEM150C, AURKB, RGS5, ART4, GNG10, KIF18B, ZNF70, EDARADD, GINS1, CIAPIN1, LPL, CERS2, ILF3, SULF1, SYT8, CCDC51, GPC1, CD8B, AHNAK, TRIP6, AGR3, MORC3, NFKB1, IGF2R, PLS3, CEMIP2, GINM1, DUSP4, CTSL, SLC1A2, SESN2, PPP1R14A, GMPPB, C1QA, BMP7, ATRNL1, CNDP2, FRMD1, FTSJ1, CYP8B1, ATG2B, SERPINE2, DNA2, ALDH1A1, FOLR2, PTPRM, ARHGAP15, CLPX, YJU2, CXCL12, PDLIM5, IGSF9, TBC1D23, ISYNA1, GPI, CYP39A1, BHLHE40, SGPL1, CCL4, GMDS, SMCHD1, LRP8, LARP1B, SLC45A2, COQ8A, CFHR5, GNAI1, DDC, ADAMTS5, PGP, STOM, CLINT1, PPP1R12A, EIF4A1, GSTA4, LCN2, TANGO6, TMEM132A, GATA2, CD46, MMD, HOOK2, NAPSA, ADM, ATP1B1, FMN1, HGF, MALL, NOL4L, GSTM3, FNDC3B, TEX2, EREG, SUMF2, RCN2, TFF3, KHSRP, EPHA7, ING4, GAPDH, ATP2B3, MTHFD1, PLSCR2, ZNF622, ADH7, YWHAE, FABP4, UCK2, IRS1, VWA2, USP24, MNMIP1, SLPI, SMIM20, PPP2R5C, CXCL8, POLI, KIF4A, RHPN2, AGR2, KCTD19, USP35, NYAP1, TBC1D8, CYB5A, CRELD1, PGM1, HSD17B12, FXYD1, DCAF6, RACK1, HERPUD2, FAM78B, PLOD3, GCHFR, DDR2, GRID2IP, CEP85L, MEI1, DOCK3, PDE3B, SSR4, ADAMTS8, CKMT1A, BANK1, MAPK13, CDK17, GPR176, MYH11, CLCA2, WNK2, NECAB3, RCAN3, PAX8, EIF4G1, MYCT1, PPP1R9A, CANX, RB1CC1, SEC24D, TRAT1, IDE, CD300H, STAP2, FSD2, RRM2, NME1-NME2, CDCA3, PDZRN3, GZMA, SACK1G, SVEP1, C9orf152, FANCD2, USP53, DUSP6, PGAM1, PCMTD2, N4BP2L1, KIF22, LSM12, C1QB, LURAP1, C11orf96, FBLN1, KCNN4, EPHB3, CENPF, PHYHIPL, GFPT2, TPI1, HSD3B7, ADSS2, AIF1L, RIPK3, RPA2, MID1, CADM3, NFIX, CLEC4G, CADM1, USP7, CCDC183, LARP6, CYP2B6, PRKCE, ILDR1, DUOX2, CACNA1C, PRSS8, VCPIP1, EGLN3, FRAS1, ZFP37, CEBPB, KCNQ1, STK32C, ZBTB7B, ETV5, ROCK1, GALNT5, SLC44A1, HS6ST2, ETV4, TCIM, SPINT1, DDX21, FLVCR2, SEC23B, ITPRID2, SSR2, DDIAS, SHE, FHIP2A, CLIP1, HCFC2, TMEM120A, FAM234B, TRAM1, NR2F1, RTKN2, SOS2, ZNF365, MME, PPFIBP2, SAXO6, MYBPC2, ADAM33, TSC22D4, TSPAN11, LHFPL6, CBS, SMARCA2, SGCA, SELP, GYG2, TGIF1, PKP2, ZNF215, TMEM54, MUC15, LRRC59, FRK, RPS19, CNTLN, VPS33A, SLC38A3, FGF7, NOXA1, RPS10, RDH5, KIF5C, TNS3, GOLIM4, TMED3, NEDD4L, CDC6, SPTA1, SANBR, VMP1, INCENP, GPX3, WDR48, FLT4, RAB12, SHISA2, PCLAF, OLFM4, AXIN2, CD8A, SPHK1, DCUN1D3, CD274, GFPT1, ACP3, RIOK3, MTNR1A, ARRB1, IRAK1, SCAF11, ECM2, TMEM74, NCOA1, RARRES2, ACO1, NR1H3, DICER1, MKRN2OS, ASPM, APPL2, CAVIN2, TRAPPC8, PARM1, MPP3, DIPK2A, PPM1H, KCNH2, ACAP2, DIAPH3, USP20, NANS, PRKD1, SLC27A4, ENPP1, ALDH4A1, UBE2C, PDIA6, IL27RA, TRPC1, SLC13A2, TMEM245, PCBD1, SLC37A1, PLPP2, SORT1, PAQR3, TEF, SMARCA4, TTR, SORD, CAMKK2, PGD, CAMSAP3, B3GAT3, PRPF3, SYF2, RBP1, XPR1, PLPPR2, RBBP8NL, KLKB1, HOXA5, JMY, PLEKHA8, LTN1, MPZL2, ADAMTS4, CENPK, C9orf50, AP1M2, TLR2, GLIPR1, CCL2, SLCO4A1, SLC7A1, GPD1L, MMP11, ROS1, PALS1, TMEM184A, GANAB, CTTN, CERKL, HKDC1, ENO1, DENND6A, STK33, ALDH1L2, MESD, CCDC82, GSR, PNKD, LGI4, MTFP1, PCNX3, LY86, SLCO4C1, STAG2, PRDX2, GLUD1, TBC1D30, CLEC9A, LGI2, CLEC4D, COL8A1, LRRC57, ZNF703, FBXL3, DOCK5, INAVA, RNF43, MFSD2A, KITLG, SEMA4D, BCL2L15, WTIP, TSPAN4, FCMR, BRCA2, KIF12, ST6GALNAC4, ST14, GHR, FGF20, LHPP, RNF20, UTRN, SLC36A4, HPN, STARD9, OSTC, PF4, GLDN, EFNA4, SURF4, TXNDC16, FRMD8, SFTPC, PLEKHG6, BRD7, EIF4B, SSC4D, RNASEH2A, PAPSS1, KAT2B, CPEB4, KLHL13, SNRPD1, SDF4, INPP5B, COG2, MYO10, TXNDC5, FGD2, ENTPD3, STK32B, SOX9, IGSF10, AIF1, PRDM6, CLDN4, TRAFD1, SLAIN1, MYO5C, P4HA2, SUSD4, ANKRD1, ANLN, CD163, PLXNA4, CLTA, HAS2, RTL5, PAG1, CDC25C, AMZ2, TMED2, CASK, VWA1, SATB2, CFTR, PKM, B4GALT5, ZRANB1, FKBP11, ADAMTSL2, RAD51, GNG2, DLC1, LMNTD2, PRRC2A, TBX4, CRACDL, CR2, NAALADL2, KRT18, AGL, RNASE10, LAMP3, BCKDHB, PCBP4, CCDC159, SOX6, RENBP, ANKRD44, TINAGL1, IRAG2, DTNA, IVL, HERC4, ADK, DOCK8, CIART, BZW2, CDC25A, AHCY, GIMAP5, KDF1, CACNB2, AUTS2, KBTBD2, SMIM3, AHCTF1, MOXD1, LRTM1, KRT8, CCDC66, FERMT1, RASEF, RBM48, MTMR1, C4BPB, SCNN1G, TLE4, CARHSP1, MINAR1, ATOX1, ZNF212, STRBP, ENPP4, H2AX, BLVRA, DBP, CA11, MAMDC2, TFRC, MTR, ZMYND11, DRAM1, CDK2AP2, ATP2B1, ADAM15, TCF21, SLC26A9, TOR1AIP1, SQLE, SLC25A32, CARS2, KCNK5, CFLAR, TAGLN3, MYOZ3, JMJD1C, VCAN, FCGR2A, TLR10, FGFRL1, SLC38A11, CHST10, TMEM26, ZG16, PATL2, FYB2, CISH, NHSL2, AP1B1, KCNK10, ZMYM1, FRMD4B, MUC1, LIMCH1, CLDN15, TSTD2, HPRT1, B4GALT1, PHGDH, TMOD1, ARSA, EPHB6, ARNT2, EPB41L4A, RHOD, HCK, RPL15, CBARP, MARK2, AGPAT2, EPOR, SBF2, WNT10B, MANF, EHF, CDCA2, HSPG2, ADGRE5, DENND5B, SSBP3, SLC16A10, SETD2, FZD3, IFNGR1, DAD1, STK39, RHNO1, CDK19, SYNM, ATP11B, FRRS1L, MYBBP1A, PRDX4, CCDC85C, COL6A3, MTUS1, ZEB2, RNF150, MYO7A, HSP90AB1, PGAP6, PDE7A, FAM50A, SFXN5, TRPC6, BRCA1, B4GALT6, FLNB, PSAT1, RRP7A, IGFBP3, PGC, PTPN5, ACTN2, SHB, RMND5A, NFIL3, FOXM1, SRSF9, GARS1, CCDC102B, TMEM50B, CD300LF, SOAT1, ADGRA3, ZBTB7C, TM4SF5, LARP1, PRDX6, CYP27B1, MAP3K3, ASXL1, CLDN1, CDK2AP1, CDK1, SYT7, MAGI3, IRF7, THBS1, PLSCR4, FAM174B, GCGR, PITPNC1, TAF1D, INPP5K, ADCY5, AMOT, C12orf56, ACKR1, LYVE1, BPI, TMED9, ARHGEF37, CKAP4, CRABP2, SPHK2, BSPRY, CHRD, FMO1, DAPK1, CCL19, NRG2, SLC25A10, ALG12, CEP120, CLSPN, UBE2U, ADAMTS6, PLA2G15, ARHGEF18, UNC5CL, C6, NAALAD2, NBR1, SPINT2, C4BPA, PLEKHA7, WDR46, HDGF, GAB1, ELMO1, TP63, PKN2, MLEC, TFR2, PSPH, ASPG, SESN3, KIZ, KPNA3, CLCN4, ACSL5, RAPGEF2, SELENOP, RMC1, FCGR1A, HOXD1, MXRA5, R3HDM4, PKP3, ABCA1, EPCAM, CLDN2, PPOX, SCARA3, KCNJ15, CSNK2A3, MEX3A, POU6F1, BOD1L1, PIAS1, KCTD14, NHP2, GRK5, C3, ERCC6L, DPY19L1, SLC30A7, TBC1D4, KIF13A, HERC1, PFKL, CDCA8, INPP1, SPRED2, NRF1, DHRS12, EZH1, SLC67A1, CHST11, GPD2, PI4K2B, GTF3C3, RUNX1T1, SLC2A12, VSNL1, ATP2C2, YPEL3, TNFAIP6, PTPRF, GRIA1, EXOSC9, ZNF518A, ALG2, HHIPL1, SLC17A9, MID2, HLA-F, MMP1, VAMP2, EML1, ST3GAL1, NUB1, NLGN2, CALR, COL8A2, CDHR5, SLC29A1, SPRYD7, PDZD2, INPP5A, DNAJC22, DACT2, CARD11, RTN1, NFE2L3, PKDCC, PDIA4, CELSR3, LAYN, PIK3C2G, TNFRSF25, ITPR2, REPS1, PLPPR4, ARHGAP20, TPPP3, SPOCK1, AKR1C2, TJP3, MMP9, ATP6AP1, MRPL10, ARHGAP44, GART, MSI2, STARD13, SELENBP1, KRIT1, NEK2, LGMN, CRLF1, TXNIP, SEPTIN1, ATP8B1, RACGAP1, TRPM4, FHDC1, KMT5C, FGD5, AFF3, SLC1A5, MAML3, STBD1, KRT6A, TNFRSF12A, ACKR3, HDLBP, DPP3, HSP90B1, ZDHHC17, ALPK3, GGCX, SRC, COL26A1, TMC4, LTBP4, DLG3, SRCIN1, DCBLD1, VLDLR, NR3C1, GORASP2, MOGS, ARHGAP11A, KDELR1, ARGLU1, LRRC8E, KDELR2, PDIA5, CDHR2, RRBP1, NPM3, LSR, CLIC5, IFI30, PLA2G4F, MACC1, CDC20, FBXO25, GNMT, SLC12A2, CPED1, ATRIP, RDH10, RTN4RL1, NIPBL, FBLN2, TGIF2-RAB5IF, CDC42BPG, SLC27A6, EPB42, SERTM1, CRBN, HDAC1, ENC1, ATP5MC2, PSTPIP2, TNFRSF19, MAF1, SLC1A3, AKR1E2, FREM2, CYP1B1, MAT2B, ARSK, CCL18, SYT15, PRC1, CLEC7A, USP40, LRRC2, STX11, PLN, IRX6, BRIP1, FBXL7, FHIP2B, KRT23, JMJD7, BTG2, MUC3A, CCDC69, SLC35B1, ERP29, SIRPB2, NAGA, ADRA1A, KCNMA1, SRPX, LPAR2, GCDH, ST6GAL1, DSP, UACA, WDR49, ZCCHC24, CCDC160, MACF1, RASGRF2, CTSC, LDHA, NKD1, LRIG1, ARHGEF6, USP6, SORBS3, RFX6, CHRNE, PRKCB, GPR155, GRINA, TMPRSS6, RAB3D, FBP2, ANG, UBE2S, ROR1, ASF1B, SACK1B, NOMO3, KIF20A, PSRC1, RGL3, PLXNB1, NR1D1, HACE1, STT3B, CAV2, RPS6KA3, CAPN1, SCG5, ALAD, APEX1, SERPINI2, ASXL3, DMXL1, IL1A, FBL, POC5, SCN2B, DUSP26, SCN1B, COLEC12, PCYOX1L, SASS6, CASP6, ID3, ACSS2, MPHOSPH9, P2RY14, SLC26A4, FRMD4A, ICAM2, IGFALS, IL15, TM9SF4, SLC25A5, FKBP2, XPNPEP1, FASN, THBS2, MVD, FRYL, SACK1A, MMP14, LMNB2, NIN, TTN, ZNF621, SLC39A14, SERPINE1, MTURN, RECQL4, B4GAT1, GSTA1, PVR, IFRD2, KLHL24, SCN3B, CCDC120, CCT3, TREM1, SECTM1, PTGS1, SSBP2, KCNE3, LRRN4, ADSL, PGM2, MAGEL2, HDAC5, ZC2HC1A, EIF5A, NIBAN1, ST3GAL2, TSPAN15, HIF1A, NUFIP2, NONO, ITGB4, SLC16A13, SH3GL1, PLA1A, TM9SF1, AEN, CCL26, LRATD1, ARHGEF19, UBE3A, MAGI1, TGFBR3, AP1S1, MEIS1, RPL6, UBFD1, MRGPRF, GPBP1, TTC28, NOVA1, MFSD8, EEF1G, BEND6, WDR41, DDO, PPM1L, TTC38, TNFSF10, ARFGAP3, TNFRSF6B, NEO1, ZNRF3, HBA1, NOXO1, B4GALNT3, SLC33A1, SULT1A3, NSD2, CHST6, TNF, SEMA6D, UBALD2, TMEM150A, SLC2A1, ATOSA, LRRC55, CXCL6, MRPL14, TMUB1, UHRF1, HIPK3, CBX2, PNP, MED6, URB1, CDH3, S100G, PLCXD1, PGF, ARHGEF26, SESN1, BPGM, CD1A, ELAPOR1, WASHC2C, FRMD3, CPM, STRADA, TAPT1, SMPD2, IGSF8, SLC25A13, INSIG1, SEC61A1, KNOP1, NLN, ILDR2, FIBIN, NCR3LG1, NECTIN1, SEL1L3, PCDH15, WWC1, RPS6KA5, EXO5, NPR3, UST, SLC39A8, DHCR7, SLC6A16, ALDH18A1, POLE, RNF13, MEGF10, BDH1, ETAA1, TBC1D9, ATP13A2, CA12, PDE5A, PEAK1, PALM3, CXCL14, PITPNM3, MYBL2, RUSC1, FBXO8, CILK1, CLK4, BRI3BP, ZFYVE9, CHI3L1, CNPY2, GPR75, PATZ1, TTK, TM7SF2, ALG5, NHSL1, MS4A7, DPAGT1, DECR1, LDLRAP1, POR, FMR1, TCF12, SH3D19, BTNL2, GJB1, HNF1B, IL6ST, ECHS1, TGFB3, KRR1, THEMIS2, PHACTR2, CASP14, TMEM229B, ZNF583, SFTPB, SLC16A3, SDC1, P2RX4, SYNE1, SUCLG2, CSKMT, HIP1R, PTPRU, ADAMTS18, POLR2G, CDKL1, KPNA2, MPND, TTC39A, MEIS2, DLK1, UQCRC1, ELOVL7, GALNT6, FBLN7, ANKS4B, OTOGL, OGN, ANKRD12, FAT1, GRB10, PHB1, LYPD1, TUBB3, IL1RN, TMEM92, IQSEC1, RND1, CLSTN2, FBXO44, GJB2, PTHLH, NAPA, CRLF3, FGFR4, COMT, FOLR1, CLIC1, CA4, ITPR1, NFATC4, ABHD2, IFT25, RIPK2, GOLPH3L, SLC16A14, MERTK, RABEPK, NXPH1, SLC2A5, ALG3, CREBRF, TEK, NDST1, HSPA5, PODN, IKBKE, SLC22A16, C3AR1, SLC22A3, CCNB2, KBTBD6, SFN, ANO9, NEBL, P4HB, TESK2, DCHS2, CCNF, CLDN6, AP5B1, WFDC2, GPBP1L1, TMEM53, FEM1B, PHLDB2, HOMER3, TPD52L1, USP33, CLCF1, UBB, PCGF2, COPZ1, ACSM3, TAL1, ABCB9, SNX25, MTHFS, ABCB6, SLC25A22, CDH4, MYO9A, CAV1, RGS6, PLCB2, CNTRL, SYCP3, CEACAM20, CLDN3, GLCCI1, EPAS1, HMGN1, ACVR1B, GATM, S100A9, PLEK2, CLK1, ARHGEF16, CHDH, JCHAIN, FOSL1, PDGFC, FGF10, ATP8A2, CHD4, SLC46A3, HOOK1, ALPL, DOCK4, PUM2, FAM13C, MAOB, KANSL1L, CLEC3B, DENND4A, MIER1, LEF1, DTNB, AIFM3, PTPRN2, SACK1H, BAHCC1, GPRC5B, SND1, TMEM135, ARHGEF38, TROAP, FAM149A, MND1, CDH20, SSH3, ZSWIM5, TMEM141, H6PD, GRHL2, GNE, HM13, SPC24, SLC25A39, CPEB1, SDS, ESCO2, SLC16A12, PLAGL2, MAP3K20, PTH1R, S100A2, NKAP, SH3RF3, PCK2, NCKAP5, GALNT3, SLC5A6, TNS1, GAR1, MAPK6, SCEL, DNAJC3, COL17A1, INHBA, TBXAS1, TC2N, ADAMTS17, SMO, IRAK3, GARRE1, ELAPOR2, PCCB, ANXA4, PREP, FHL2, S100A12, DOC2A, ADAMTS19, TNS4, SLC46A1, TUBA4A, PAFAH1B3, IL1RAP, ESRP1, EXPH5, TMEM79, C5, TACC1, ETFBKMT, RPL13, ZMIZ2, ZNF185, RPLP0, FCRL5, NAPEPLD, RFC1, ATAD3A, AASDHPPT, BAIAP2L1, SIPA1L2, ZDHHC3, MAP7, NTMT1, DUSP5, PDZRN4, FGFR2, CYP27C1, CCDC106, SIGLEC5, BMPER, MED13L, IGSF5, CD38, ATP6V0A1, MPRIP, STK17A, CLEC5A, PROM2, HHAT, TOP2A, NISCH, MYO16, NTN4, RAB18, BMP1, CREB3L1, NAA40, S100A8, FMNL2, SOX4, TMEM47, MAB21L3, HIVEP2, IRX3, CRELD2, ANKRD29, FGFR1OP2, BLTP1, TNFRSF10B, DYSF, XG, CDS1, LRRC4C, AMER1, TBK1, SLC38A10, ARFIP2, VPS54, LDB2, GIMAP7, SUSD1, C1orf210, PKHD1, AKNA, STRIP2, FBXO3, TLE2, RPL12, TJP1, DENND5A, SCD, FBXL5, EML4, HJURP, CAPRIN1, LGR5, ADGRE1, HID1, SLC6A9, OSBPL8, GATA6, AQP9, FAM135A, SRM, BACE2, DOK5, RRP12, PPP1R2, PLEKHD1, CACNA1D, GCNT3, IGFBP2, TTYH3, CCSER2, SFTPD, OSMR, PTX3, SLC7A2, PCYT2, MOGAT1, PRMT5, RBL2, CALCRL, FAM221B, PCDHAC2, USP25, FAT2, MICALL2, ASRGL1, MPP2, LRRC66, FZR1, NEK6, KDM5B, VPS4B, TESPA1, PLAT, PRR13, SOX5, GYPC, SDC4, TBC1D2B, NUDT4B, PDGFD, IL6, SMAD7, EFR3A, VARS1, ITPR3, CMTM4, SYVN1, RSPO1, ARHGAP27, FOXP4, RHOU, CD164L2, SLC39A6, FCRLB, SPAG5, GALE, FZD5, REV1, ALDOA, PRTFDC1, ATP6V1C2, LOXL4, DDR1, GTSE1, MOCS1, GPR174, KRTCAP3, SFRP4, GUCY1A1, IDO1, TEAD3, ARRDC4, TMEM59L, YDJC, XBP1, GRIA3, BBS4, ZMAT3, LRP3, ENPP5, DCDC2, AGFG2, IRF6, SLC39A7, KLHL25, CCDC9B, LUM, SAMD10, PTPRB, THRA, MCTP1, SCN4B, COL23A1, PRPF38A, TRAF4, ASGR2, SPTBN2, KCNJ10, FHL1, UPRT, CREBL2, ELMO3, TAF10, STT3A, AMDHD2, KCNC3, DNAJC12, DBI, ABHD3, TMEM63B, CPOX, ARHGAP33, GRHL1, SGSM2, ARHGAP42, PLEKHH1, ODC1, CRYBG2, PLA2G3, CLDN7, AQP8, EDNRA, SIGMAR1, MAGED1, RFTN2, PHF13, HMCN1, JPT2, LRCH3, SEZ6, SPECC1, CSF2, STARD8, GFUS, MDK, GNS, KATNAL1, IRF1, DFFA, ELF3, DCLRE1B, CD300A, CACNA1H, DMD, SERINC2, TASOR, ASGR1, TMEM102, STEAP2
Column: JVI.00876-19-sd001.xlsx-Significantly_dereguated_genes-Human_Gene_ID
Caption: Supplemental file 6

Genes (8): ACTB, SDHA, IL6, CSF2, CCL2, CXCL8, IL18, IL10
Column: JVI.00876-19.nxml--Target
Caption: Supplemental file 6

Genes (6): CD68, CD163, AREG, AGR2, HIF1A, LGMN
Column: JVI.00876-19.nxml--Target_antigen
Caption: Supplemental file 6

Paper: PMC6803282 (part 5 of 5)
